Paper: PMC12285025
Source: Rummagene, which extracts columns of genes from supplementary tables. Genes are given as human symbols even where the study used another organism, and not in the table's order.

Column: 12885_2025_Article_14117.nxml-Table_1-Fusions
Genes (12): ALK RET NTRK3 ROS1 NTRK1 FGFR2 MET FGFR1 BRAF NTRK2 EGFR FGFR3

Column: 12885_2025_14117_MOESM2_ESM.docx-0-Supplemental_Table_1
Genes (75): PIK3CA HNF1A MAP2K1 ARAF NOTCH1 FGFR3 EZH2 CCND2 CDKN2A MYC BRCA2 JAK3 IDH1 CCND1 GNAQ HRAS CDK4 KIT TERT MLH1 MAPK3 NFE2L2 PTEN GNA11 CDK6 PTPN11 MET RHOA NF1 SMO BRCA1 VHL STK11 DDR2 JAK2 CDK12 TP53 CDH1 NTRK1 KRAS ALK MAP2K2 RAF1 AR CTNNB1 NTRK3 FGFR1 TSC1 AKT1 MTOR ATM IDH2 MPL FGFR2 MAPK1 NTRK2 ARID1A CCNE1 ESR1 ROS1 RIT1 ERBB2 SMAD4 EGFR NRAS GNAS RB1 APC FBXW7 GATA3 PDGFRA RET BRAF RHEB NPM1

Column: 12885_2025_14117_MOESM2_ESM.docx-1-Supplemental_Table_2
Genes (83): RB1 RHEB MSH6 CHEK2 ARAF MLH1 ALK DDR2 PIK3CA FBXW7 CCND2 TERT TSC1 RAF1 CCNE1 RHOA HRAS ARID1A PMS2 GATA3 GNAQ FGFR3 NTRK3 RAD51D EGFR MAPK3 IDH1 RIT1 NFE2L2 TP53 CDK6 MSH2 JAK2 PTEN JAK3 ROS1 MAPK1 APC PALB2 PDGFRA KRAS MTOR KIT NF1 KEAP1 PTPN11 EZH2 GNA11 NTRK2 STK11 MPL FGFR2 AKT1 GNAS BRAF IDH2 AR SMO NRAS SMAD4 MAP2K2 BRCA1 BRCA2 NOTCH1 CDH1 FGFR1 VHL CDK12 RET CDKN2A ERBB2 MET CTNNB1 HNF1A MYC ESR1 MAP2K1 ATM NPM1 FANCA NTRK1 CDK4 CCND1
